Paper: PMC5216760
Gene lists read by software from the paper's tables and supplementary files (Rummagene). Names were converted to human gene symbols, whatever the organism studied; row order is not kept.

Column: oncotarget-07-45776.nxml--Gene
Caption: 1. Alterations in CHEK1 levels have been previously described by us in PTC (Table **5**)  Comparative analysis of altered transcript expression in FTC, PTC* and PDTC samplesBCL2CHEK1CRY2c-KITDIO2FZD1KDRPER2SLC26A4TGTPO
Genes (10): PER2 TPO KDR FZD1 CRY2 BCL2 CHEK1 TG SLC26A4 DIO2
